Paper: PMC9420855
Gene lists read by software from the paper's tables and supplementary files (Rummagene). Names were converted to human gene symbols, whatever the organism studied; row order is not kept.

Column: fimmu-13-958790.nxml--Cytokines
Caption: autocrine and paracrine signaling, and they are important effectors of the immune system ( **Table 1**)  Cytokines involved in DN pathogenesisIL-1IL-2IL-6IL-10IL-18TNF-αTGF-βIFN-γ
Genes (5): IL10, IL1B, IL2, IL6, IL18
